Gene lists read by software from the paper's tables and supplementary files (Rummagene). Names were converted to human gene symbols, whatever the organism studied; row order is not kept.

Genes (5): IKBKG, RIPK1, SPEN, TNFRSF1A, TRADD
Column: 41467_2026_75544_MOESM1_ESM.pdf-6-Unnamed_2

Genes (7): CASP8, IKBKG, RIPK1, SHARPIN, TBK1, TNFRSF1A, TSG101
Column: 41467_2026_75544_MOESM3_ESM.pdf-7-Unnamed_2; 41467_2026_75544_MOESM3_ESM.pdf-23-Unnamed_2

Genes (5): HSPA8, PDCD6IP, RIPK1, TAX1BP1, TSG101
Column: 41467_2026_75544_MOESM3_ESM.pdf-10-Unnamed_0; 41467_2026_75544_MOESM3_ESM.pdf-26-Unnamed_0

Paper: PMC13612411
